Paper: PMC9516114
Gene lists read by software from the paper's tables and supplementary files (Rummagene). Names were converted to human gene symbols, whatever the organism studied; row order is not kept.

Column: fcimb-12-954581.nxml--Factors
Caption: 2019. Finally, activation of cGAS/STING signaling is regulated by numerous other ubiquitin-related enzymes ( **Table 1**)  The regulation of ubiquitination, SUMOylation and expression of key molecules in the cGAS-STING pathwaySENP7TRIM38RNF26RNF115RNF128RNF185TRIM41TRIM32TRIM56TRAF6AMFRINSIG1MUL1Ubc5IFN-IEIF3S5OTUD5USP18USP20USP21USP27XUSP29PSMD14CYLDSENP2RNF178RNF90RNF5TRIM29ASB8TRIPSOCS3THOC7c-CblTRIM26RBCK1FoxO1TRIM21Pin1RAULTRIM30αUSP13USP35USP49MYSM1OTULINHER2
Genes (39): TRIM41 USP20 TRIM7 ASB8 TRIM32 TRIM38 TRIM21 RNF185 USP27X MARCHF8 USP35 ERBB2 TRIM56 OTULIN SENP7 AMFR USP29 OTUD5 USP18 UBE3C CYLD SOCS3 RNF26 MYSM1 RNF128 USP49 TRIM26 TRAF6 RNF5 USP13 TRIM29 RNF115 PSMD14 EIF3F USP21 MUL1 SENP2 THOC7 RBCK1
